Gene lists read by software from the paper's tables and supplementary files (Rummagene). Names were converted to human gene symbols, whatever the organism studied; row order is not kept.

Genes (8): MAP1B, MYH9, DMXL2, MPZL2, GJB2, SIX1, MYH14, SLC12A2
Column: zoad045_suppl_supplementary_table_s3.xlsx-DE_pcRNAs-Unnamed_14

Genes (276): MAPK1IP1L, CCPG1, SLC1A3, MYCBP2, NDRG2, LRBA, MYORG, NSMCE1, APP, SERF2, KAT2B, PPP3R1, ANK2, TSC22D4, PRNP, KIAA0232, CALM1, DST, RBM3, IGLON5, PID1, AGAP1, IRF2BP2, PPP2R1A, CACNB2, SPCS2, SETD2, TOP2B, LDB2, PHF3, EFR3B, WNK2, MRPL51, ABCA3, CAPRIN1, CEP43, YWHAH, MAZ, EPYC, BACE1, DHX32, STK11, RNF149, GLUD1, IP6K2, SPOCK2, NFIX, RPL17, PRMT2, SLU7, N4BP1, RTN4, NACA, RAB10, ATXN2, PCBP2, GPAA1, CHMP2A, BCLAF1, KIAA0513, CHID1, PINK1, RAB6B, PVALB, PITRM1, ALDH2, RSRP1, NFIC, CDC42BPG, PMP22, KDM3B, KCTD1, CALB1, SPRYD3, MAP4, CCT6A, WDR83, SMIM10L1, HDLBP, ATP6V0C, RNF11, FAM32A, RAB6A, NPR2, TMED10, CLU, PISD, SERINC1, GLMN, OGFRL1, PTGDS, PGRMC1, RALGAPB, ALDH3A2, GATD1, ZBTB45, RPL27, HTD2, UBB, SNAP25, CKB, DDIT4, SP3, ATP1A1, ARF6, CHORDC1, KAT2A, CTSA, ACSL6, UBR5, BCL2L1, SUZ12, FNBP1, LMTK2, COCH, SLC25A3, DUS1L, NDUFB7, CLTC, AIFM3, KIAA0930, HDGFL3, ADIPOR1, CCT8, NUMA1, LARGE1, ITGAV, ARHGEF17, MFN2, KLHDC2, HNRNPA2B1, AKAP8L, PDK4, SLC15A4, SEPTIN4, NMD3, CMPK1, LUC7L, LPCAT4, RPL7A, YWHAG, PTPRM, AHCYL2, INTS3, SF3A2, ORMDL2, LRP2, DNM2, IMMT, CNP, YARS1, SNRPN, HNRNPD, SATB1, MYH10, MYL4, UBE2D3, MADD, RIMKLB, TJP2, GNAS, CA2, COG6, CTBP2, TSC22D1, SON, SLC25A5, PCBP3, RGS5, CCT2, GFUS, DPYSL2, TLE3, ATP1B1, TUBA1A, NAPB, PPP1R1B, TPD52, RCN2, MAPK4, RPS14, CHPT1, CAMTA2, APEX1, CD47, SCN1B, ANKRD17, FAM120A, PRRC2C, RB1CC1, PPM1B, OLFM1, MYO10, KIDINS220, GRB2, CD2BP2, MICU2, MARF1, ATP2B2, UBA1, EFR3A, PDP1, ARID1A, KIF3C, RAB2B, ATP5IF1, RPLP1, NEK4, APLP1, MAP1LC3A, GLUL, SPTAN1, ELF2, HSPA9, HSP90B1, CNOT1, HECTD1, SUCLA2, SNRNP200, ZNF106, MAP1A, NSD3, CDS2, SLC4A11, RPL6, GM2A, SASH1, DNAJC14, RPL34, IDH3G, SDHA, PDRG1, LMBRD1, SSR2, PGAM1, ARHGEF40, ATP2B1, CIRBP, S100A1, SLC9D1, CCNI, OSBPL1A, FEM1B, SNCB, ITPKB, BOD1L1, PI4KA, VEZT, ZC3H7A, GPAT4, HSPA2, SMDT1, SNX5, CSDE1, NBN, NIPAL3, VEGFB, ITM2B, PPFIBP1, PHB2, TMEM164, ATP6V0A1, HK1, TCP1, EIF4G2, CAMK2N1, FBXO22, CENPB, HNRNPDL, TMEM87A, EIF4G3, ETF1, KATNB1, KLC1, LAMP1, MEGF9
Column: zoad045_suppl_supplementary_table_s3.xlsx-DE_pcRNAs-Unnamed_15

Genes (944): RAD1, RGS5, STING1, ITGA4, APOBR, RAPH1, CACNA1S, HPSE, ACSS1, KIF1B, SPCS3, CNPPD1, MIDN, HDAC7, ATP11A, BMP8A, BAG3, PRICKLE4, SLC7A1, CITED4, SREBF1, TMEM61, FASTKD1, PEAK3, CXCL12, TMEM86B, CEP112, ZMIZ1, PHACTR2, HHEX, CMTM3, SYNGR2, VSIR, THAP9, CFP, CD244, SLC41A1, PCGF6, ELMOD2, ATOH8, TCF7L1, XRCC3, OBSCN, ADCY10, CDCP1, AKNA, LRRC8E, PIEZO1, ZNF181, GPR85, CIDEB, EGLN3, VASP, PPID, TCIRG1, SLC35A1, SFT2D2, JUND, POC1A, WIPF1, HELZ2, ADIPOR1, PACS1, S100A8, ACP5, PTPRF, ZNF404, LEO1, ATP5F1D, MT-ND6, RAB27A, FLNC, POM121C, CCNH, DDX52, ATXN7, PDLIM7, PDE5A, EVI2B, RPL6, SLC29A1, ACSL5, WEE1, ATP2A1, SCAND1, ZFP36L2, RNASET2, FERMT3, ERF, EPX, MAD2L1BP, CLPB, SOX18, CFAP418, NFAM1, CFAP44, PTGES, CEP290, CD14, ZBTB35, HCFC1, BIN2, CD163, CLDN3, B4GALT1, MMD, ZNF606, GCGR, ACTA1, TRA2A, QSOX1, RDH16, TIPE2, SUCNR1, PROM2, HGF, RUNX1, MBOAT7, RPSA, RNASE6, MMP9, EMILIN1, PGD, LTF, CD99, HACL1, PLBD2, SLC15A3, LTC4S, SLC6A3, TNIP1, WFDC2, RAD54L2, RAVER1, NR1D1, LRRC10, ZNF865, NCKAP1L, CCDC91, PGAM2, CCDC159, DOK1, SERINC2, ALDH3A1, EYA2, KIF22, GSDME, ZDHHC12, UBTD1, ZNF182, AIF1L, FBLIM1, BGN, SLC16A3, CD55, AFF1, MCPH1, RUVBL2, TNFRSF1B, DOCK8, S100A11, SETBP1, WAS, HJV, LRRN4CL, TAF15, GTPBP8, CDT1, FLNA, CHI3L1, TRPT1, TUG1, STRA6, CD44, FGFRL1, TYROBP, MGAM, PLPPR3, TKT, A4GALT, IQSEC1, TMPRSS9, NOTCH2, ZNF296, ABCC4, CDHR4, SLC50A1, SLC5A5, PPP1R13L, ICAM3, ZBED11, SHLD2, MAB21L1, NEIL2, FOXC1, PRAM1, NCAPD2, ZNF575, IGFBP3, DAPK1, PBX3, CDK6, ZNF433, LTBP1, AGO2, EIF4EBP3, RPS12, CCR1, CD48, IRS2, GPRC5A, KLF11, STPG3, SLC38A12, SRGN, INPP5D, GCHFR, PTX3, ZNF484, TMEM256, ZFP36, ACE, ZNF652, KLF13, SCNN1A, LDAF1, DHRSX, RTL8C, B4GALNT3, TMC6, PLVAP, CKAP4, SELPLG, DOK3, PARVG, IGSF6, S100A12, NRGN, ADRA1B, PGP, COBL, CPAMD8, MTAP, MAD2L1, HDDC3, USF3, SNX20, LCN2, KCNQ1, VWF, SPINT1, TIMP3, NPM3, GNA15, LDB3, WNT4, PSMB9, UBC, ZNF620, ARID3A, MORN2, MTLN, TRABD, LYZ, HFE, ITGB4, HBA1, CSRNP1, LRP5, RORC, DCX, BCL3, SELP, RPS19, BSCL2, MAPKAPK2, VDR, HEATR3, EIF4EBP1, SLF1, POLD2, NOTCH1, SLC13A4, MYO1F, LGALS3, PRLR, POLR2A, DRC8, TMEM79, SLC6A17, SOX9, ZFHX3, CCDC88B, EMP3, PFN1, TNXB, USP22, GPSM3, ITGB2, CNN2, MN1, FOXP4, AKAP13, PRRX2, CYBRD1, THBS2, IRX3, A1BG, TGFBI, SPP2, SIRT4, HSH2D, MYLK4, WNT7A, NRIP2, ZNF280D, TBC1D22A, SLC10A5, SAMD4A, KRT19, AQP1, TSPEAR, MAPK13, LBR, SPRY1, PTPN7, CD37, SHISA9, IGF2BP2, CPXM2, EEIG1, GMPR2, CHP2, LPAR3, CIC, ZCCHC9, RGS2, RIPK3, KREMEN1, ATG4C, MSRB1, KIAA2012, C5AR1, PLK4, VKORC1L1, PLCG2, IL3RA, DYSF, TRIP13, GFOD1, SLC25A44, BRPF3, ETV6, DGAT1, ATP5MF, SEC23A, LCOR, RAB43, EEFSEC, HCK, LYN, RPL12, MAP3K11, HELQ, PIK3AP1, DDX50, TLN1, CFH, PRKCD, MAP3K7, ST6GALNAC5, SATB2, MYO7A, MSX1, MRTFA, LRIF1, SLC30A3, PTPRCAP, LUC7L3, CCDC69, PTP4A3, OAZ2, CEBPD, ABCA13, PRSS16, RCCD1, ZNF385A, FMO5, NXPE3, IFI35, CLIC5, ARSD, TALDO1, ICAM1, ACAN, TMC4, STXBP2, VAMP2, UNC13D, LMX1A, RNASE4, PPP1R3D, STAT5A, PRPS2, PABPC4, ANKDD1A, SQOR, FKBP14, IGF1R, KCTD12, PSTPIP2, GABRA3, ITGAL, NPTX2, ALDH1A2, PPP1R14B, FCGR2B, ACKR5, TBXAS1, ELF4, CDKN2D, AUNIP, PTGS1, DAO, SLC9A2, CHAF1B, ARHGAP9, SPI1, ACTC1, HAO2, LAIR1, TOMM7, ABCC1, MNT, LMTK2, GMFG, CCDC50, CCDC112, IFI27, TBX15, ZNF628, BCL2A1, LIG1, ASPHD1, PAX2, UBD, MS4A7, ITGB7, ZNF502, ANO1, SOST, MFNG, CHRNE, RFLNB, FMOD, MAB21L3, SLC30A1, ENG, FZD9, RGP1, RIN3, PIK3R5, CCN1, SLC16A5, THBS4, DOCK2, UCP2, TNS2, ANKRD37, ENO3, IFI30, TMEM164, TMC3, SEPTIN1, MOXD1, CHST13, ALOX5, ORMDL3, NDUFC1, THBS1, DENND3, ARHGAP25, SAMHD1, NBEAL2, LRRIQ4, ARHGAP30, PLK1, SLC16A11, ING3, SFRP5, MTHFS, RXRA, SACK1G, THBD, PLP2, RPS10, UHRF1, SLC6A20, FKBP5, ZRANB3, SBDS, S100A4, CCDC190, NEUROD6, SLC6A6, FYB1, TCEAL5, SCUBE1, PYCARD, WDR1, GFI1, ITGA2B, PTGIS, NIPSNAP3A, GNG5, CREG1, PLRG1, ADGRE5, TXNIP, KLF3, IRF2BPL, CDKN1C, TRUB1, HTD2, IGF2, RCSD1, CHMP4C, SLC45A2, GLMP, RAC2, KLF6, KLHDC7A, PDCD1LG2, SDC1, ZHX3, DAPP1, TOB2, MAPKAPK3, MRTFB, RGS18, BBC3, ATN1, SCAP, MPO, HELLS, ECM1, RNF152, RGS16, SEMA4A, FOXK1, LTBP3, FES, CCDC89, NCOR2, GOSR2, PRC1, NCF4, DIAPH2, IRF7, PARP14, WDFY4, KCNC3, PGLYRP1, MYL6, THEMIS2, MILR1, POLH, RARRES1, INSYN2A, UBALD2, ZNF326, SLC26A4, FHIP1B, ZBED5, CFD, ARPC1B, GPR88, MCM4, HEPH, HLX, FLT3LG, ST6GALNAC3, SERPINB1, CLEC5A, ZNF789, TRNP1, GSDMD, PCDH17, VCAM1, IL17RB, PFKFB4, SEL1L, CD248, CHST4, MYL11, PABPC1L, TICAM1, TBX19, PARP12, CCDC181, SCTR, GPER1, FGR, KIF20B, SLC12A7, GUSB, LMCD1, PI3, AGPAT2, PUS10, MOBP, MSLN, NCF2, SSH2, CHST12, SLC22A7, DNAJC12, DOK2, SUSD3, MYL4, NNAT, CORO1A, PTN, YARS1, TGM1, CCDC126, SCAMP2, GPNMB, CDC6, MUSTN1, FAH, BCL11A, TNFAIP3, AMPD3, THAP11, SLC25A39, ORAI1, ZNF197, PREX1, ERAP1, CCDC40, CHAF1A, FADS3, ALOX5AP, CCDC88C, FLI1, LAMP5, PLCB2, GLIPR2, MYO1D, RIPOR3, ALKBH7, ANXA1, MYL9, IRX6, CDH23, KMT2D, HMOX1, SLC13A3, HIPK1, CLDN4, GPX1, CNTF, PALB2, PER1, ZNF580, BRCA2, ARL4C, RREB1, GRN, ZMYND12, RAB2A, MYL1, NPNT, TTBK1, EAF2, TAP2, ARHGAP4, CAMP, HMGCS2, SESN3, FOSL2, SLC16A10, NFATC1, FMNL1, ASF1B, SLC10A1, GUCY1A2, PRPSAP2, CCN4, GMIP, MAP3K15, CPEB4, NKX6-1, ZNF503, CALR3, CD300LF, MYC, NIBAN2, PRR5, SH2D3C, IL13RA1, CLMN, TCF7, GPR65, HACD4, ENKUR, PLS3, ARL13B, OLFML2A, PLEK, IL1B, BCL2L12, MICAL1, TGFB1, RGS14, IBA57, DPY19L2, HCLS1, GATD1, ACAP1, PAPLN, TSPO, MMD2, NT5C, CHMP3, CFL1, NUDT8, TINAGL1, KIAA2013, SH2B2, LIMD2, NMRK1, TMEM131L, ORMDL2, BPI, GATAD2A, LRCH2, CETN3, CXCR4, ST3GAL6, IFT52, LIPG, MOB3B, WRN, BST1, RGMA, CHL1, SH3BP1, TMEM42, KLF16, ARHGDIB, RERE, TAGLN2, PLAUR, PRRT1B, SH3BGRL3, GATA3, DIP2C, CPNE2, DUOX1, STAB1, FCER1G, ZNF329, ZYX, NECTIN4, TTC14, LSP1, ABRA, GRK6, CCND3, CFAP53, MYADM, ITGA11, FPGT, SLC16A4, PITPNM2, CRIM1, ASPA, HELZ, CHIT1, TET3, ZKSCAN2, VIM, GIMAP8, LAT, PABPC5, IL4R, ARAP1, DRC2, PPP1R18, VIPR2, NEB, PLD6, KLHL23, DCTPP1, ARAP3, FHL3, ARRDC1, RUNX3, ZFPM1, TDRD9, CMTM7, RACGAP1, SERPINA1, SCRN3, SVIL, C1QC, ATG16L2, NFIC, LTBP4, BTBD2, TBX4, ACTN1, COTL1, KPNA6, RGS19, TP53, MGST1, SLC10A3, ITGAM, KLF4, ACTB, ZNF469, PARVB, PSMA6, OLFML3, PEAR1, CPT1B, NPAS2, LRG1, ZFHX4, ADAM33, PCSK6, F13A1, NADK, TAC3, CCN2, FGD3, PGM5, CTDSP2, BCL2, GKAP1, SLC26A2, FAM133A, ABO, SEMA6C, HVCN1, TNS1, PNPLA2, C2CD4B, PRRC2B, FUT7, POLM, TMEM179B, PARM1, PPP1R3E, RFTN1, SLA, MAGEF1, CD34, ABHD2, IQGAP2, APIP, DAP, SACK1D, ST6GALNAC2, DES, ITGB3, SEMA6A, TBC1D2B, INPP5E, ARHGAP45, OSCAR, PTPN18, SDC4, DNASE1L1, PUSL1, ANAPC13, MBD6, ZMYM1, ALDOA, OPTC, ACTR8, ITPRIP, MSANTD4, CASR, LMNTD1, SH3RF2, TIMP2, SLC17A8, SERPINB10, RWDD4, FBP1, PRG3, BRD4, TCAF2, ZFP41, TRPM2, COL6A2, IGFBP5, NCF1, ZNF300, C1QL2, ZNF660, S100A16, MAT2A, UNC93B1, ZNF583, MYH9, CTXN1, LMNB1, GAB2, TNFRSF6B, MMP11, LRP10, TCF7L2, LPP, GPR34, SIX2, MALL, TMEM182, PMAIP1, NRROS, CNTNAP5, LAPTM5, MSH2, GYG1, HAPSTR1, DSC2, IDUA, HNRNPA2B1, ABCD1, ANKRD22, FURIN, GJA4, S100A9, SLC22A8, NHSL2, CD3E, PLEC, SOWAHD, MOV10, SLC17A9
Column: zoad045_suppl_supplementary_table_s3.xlsx-DEGs-Gene

Genes (11): SLC17A8, SLC26A4, TSPEAR, LMX1A, CDH23, CLIC5, CCDC50, HGF, GSDME, MYH9, MYO7A
Column: zoad045_suppl_supplementary_table_s3.xlsx-DEGs-hearing-loss_deafness_genes

Genes (933): CBL, ANKRD45, PGAM2, FBP1, GJA4, ZDHHC12, RCSD1, NEIL2, TSKU, AGO2, ITGAL, PAG1, CXCL12, DOCK11, BCL2A1, ST6GALNAC3, IGFBP4, LPIN2, FOXN3, NOTCH1, ASPA, RUNX3, ZNF404, PTGS1, ACTN1, HELQ, RPS19, CMTM3, GPATCH11, ABHD2, ZMYND12, PMAIP1, SERINC2, TAGLN2, ZBED11, TBX4, ZHX3, STMN4, KCTD12, TYROBP, MAPKAPK3, EEFSEC, RREB1, NSMAF, TMEM182, MYO7A, CFP, SFRP5, AFF1, HPSE, NCKAP1L, LSP1, RNF24, ITGB2, TALDO1, SOWAHD, KIAA2013, ARHGAP4, KIAA2012, HJV, TINAGL1, PLBD2, TIMP2, GCGR, MYL9, PIK3AP1, ARRDC1, ALOX5, DDX50, SLC13A5, ESYT2, POLR2A, WFDC2, RERE, ABCC1, GLUL, GATD1, GPER1, FLT3LG, PTPN18, TOR4A, PLRG1, PCDH17, ENG, GUCY1A2, CDKN1C, SERPINA1, MGST1, NFAM1, ALDH1A2, TRABD2B, HTD2, CHRNE, ATP5MF, TRNP1, RGS16, TAF13, SLC26A2, GLIPR2, SBDS, NT5C, ZNF710, ABRA, MAPKAPK2, GPRC5A, RIN3, ERF, MBOAT7, SMCR8, ATP11A, BPI, MAP3K7, POM121C, DPY19L2, SCTR, HELLS, EIF4EBP3, HNRNPC, NXPE3, ZRANB3, TIGD2, FKBP14, DSC2, PURB, CXCR4, CD48, KIF1B, TRA2A, SLC17A9, PITPNM2, IGFBP3, SNX20, ANAPC13, FOXP4, RPL17, NRGN, SAMHD1, TRUB1, PTP4A3, GPSM3, CHL1, THAP9, FLNA, SH2B2, UNC93B1, ZNF181, NADK, CCDC175, PSTPIP2, RIPOR3, CKAP4, TCAF2, MNT, CITED4, TCIRG1, PLS3, ARID5B, ZNF329, NMRK1, HGF, LMX1A, WAS, LIPG, ICAM1, ERAP1, LTF, SLC15A3, PLXNC1, HFE, CCR1, ASPHD1, CDKN2D, LTBP1, RAPH1, CD37, CFL1, CFD, LAMP5, IFT52, INSYN2A, PTK2B, LGALS3, TAF15, AIF1L, DCTPP1, ANKRD22, TMEM178B, CPXM2, MT-ND6, RWDD2A, GEMIN2, THBD, ACSS1, PLCG2, RNF152, ELF4, TICAM1, KPNA6, CD248, SEMA6C, NFIC, ST6GALNAC2, SYNGR2, PLAUR, SCRN3, RAB11FIP1, MKKS, DUOX1, ZNF789, ST3GAL6, PTGES, DAG1, EVI2B, SOX9, ANO1, EMILIN1, TSEN54, MYL4, ACAP1, MYC, ZNF583, HAO2, ATP5F1D, NPAS2, MSANTD4, ZNF197, CCDC112, SHISA9, SACK1D, MRPL48, B4GALT1, MYLK4, IQGAP2, NIPSNAP3A, ZNF580, METTL14, BRD4, SCG3, SLC16A4, KREMEN1, RGMA, SMIM8, MMD, SLC25A39, TET3, PRC1, FCGR2B, COMMD3, CIC, FUT7, ARPC1B, ITGA8, ABO, CCNH, KLF6, HELZ2, SCAND1, CCN2, ZNF484, ITGB4, CNTF, SLC45A4, TNFAIP3, ANKDD1A, SEPTIN1, IQCB1, FERMT3, KLF3, SLA, PTPRCAP, SHCBP1, CD55, SERTAD2, EGFR, DIP2C, ARL4C, CFAP44, ACSL5, LYZ, KLF16, UBALD2, DOCK8, PRR5, MTHFS, AKNA, FZD9, LNPEP, VSIR, NDUFAF7, BRPF3, SOST, SVIL, TMEM164, PARVB, CLDN4, PSMA6, SLC13A3, S100A8, TBXAS1, OPTC, LRRC10, TCF7L2, UBC, CMTM7, THOC1, RACGAP1, PPP1R14B, STRA6, USF3, SRFBP1, SETBP1, PARP12, MAP3K15, BBS7, SERPINB1, CDKL5, SLC12A7, UHRF1, CHST4, LDB3, SCAP, HCK, RTN4, CA12, CAPRIN2, CCDC91, THBS4, BCL3, ITGA4, TXNIP, CEP290, CCDC159, GPNMB, PRRX2, DAP, TBC1D2B, RGS19, LRRC8E, HACD4, SSH2, IRX3, GFOD1, PGP, KCNQ1, MILR1, ADGRE5, PTGIS, KLF4, TNS1, OSCAR, PLEC, MBD6, HECA, TBC1D22A, LUC7L, ARAP3, RNASE6, PRG3, ZYX, PER1, GMFG, MICAL1, CLK4, SFT2D2, IGF2, PDE5A, IQSEC1, POLI, SPP2, PYCARD, GRK6, IGF1R, LEO1, ADCY10, TCF7L1, LGI1, PRICKLE4, KLHL23, MET, INO80D, IGFBP5, S100A9, SHLD2, ZBTB20, GSDMD, BIN2, FASTKD1, PLCB2, NCF1, HHEX, GOLGA5, MTLN, WDR1, CDHR4, AQP1, IFI30, TCEAL9, SERPINB10, MSRB1, CD3E, PNPLA2, VDR, PRLR, TVP23A, ARHGAP9, TMEFF2, MGAM, TAP2, FOXK1, ARAP1, YARS1, GSDME, TCEAL5, CCDC69, SUCNR1, TMC6, LPAR3, C5AR1, GUSB, ZFP90, FYB1, KYAT3, ACKR5, CPAMD8, PBX3, ZFHX3, RPL12, RBM12B, ZNF606, MAN1A1, ZNF469, PRRC2B, EIF4EBP1, ZCCHC9, ZNF503, CCDC190, PSMB9, CAMP, YAP1, SPINT1, NDUFC1, AMHR2, SASH1, ITGAM, CNTNAP2, IBA57, PTX3, MMP9, APIP, IL13RA1, CLPB, ITGB3, HIPK2, RAB2A, EPX, IRX6, MRTFA, PREX1, CFAP298, FLNC, ARHGDIB, ADRA1B, DOK1, GOSR2, C1QC, NHSL3, MAT2A, BSCL2, F13A1, SH3BGRL3, MEF2D, GLMP, NAE1, HDAC7, ARL13B, FURIN, LMTK2, GFI1, ITGA2B, SLC10A3, HNRNPA2B1, PNISR, SELPLG, PPIL3, LAT, ZNF296, ABCA13, CCDC181, LRP10, FHL3, RAVER1, DES, POLH, NRROS, DGAT1, FES, DDX52, ADAM33, PUS10, PCGF6, ZFP36L2, GMIP, SPI1, ZFP41, MDGA1, SLC26A4, FGD3, CCND3, SREBF1, NPM3, ADIPOR1, FMNL1, DNAJC12, GSE1, LMCD1, CCDC50, THBS2, ZNF652, ZNF300, FBLIM1, RIPK3, NUDT8, TMEM256, SQOR, PLEK, MAP3K11, GNG5, LBR, CHI3L1, NCF2, UBR3, DOK3, TRIP13, MYL11, GYG1, CCDC89, SUSD3, TGFBI, MYH9, IDUA, PRSS16, LCP2, STING1, HSH2D, PFKFB4, GMPR2, THBS1, CDCP1, PALB2, RGS14, FAH, ZKSCAN2, ZNF628, DCX, BST1, CFAP53, CPEB4, THAP11, TNFRSF6B, IL4R, KLHDC7A, GEMIN6, TMEM86B, CSRNP1, SEMA4A, PLP2, TNIP1, NOTCH2, RPL6, PACS1, SATB2, ZFHX4, SAMD4A, TRMT13, CD34, MS4A7, TP53INP1, ATOH8, ASF1B, UBTD1, ACAN, FOXO3, SCAMP2, MAP3K20, MYO1F, CLMN, ARHGAP25, FGFRL1, OLFML2A, SLC16A5, FAM133A, LRCH2, CDC6, MOBP, SLC13A4, OAZ2, MCM4, GABRA3, MOB3B, ING3, LPP, HCFC1, WEE1, TOMM7, PPID, SLC29A1, KIF22, PROM2, PABPC4, CYBRD1, POLD2, TOB2, SNRNP48, LRIF1, HEATR3, RAD54L2, SLC7A1, SLC16A11, PGLYRP1, ELMOD2, SLC22A8, ZNF502, RFTN1, RDH16, MIS12, BBC3, AKAP13, TBX19, MAD2L1BP, S100A12, ZMIZ1, RPS12, ATP2A1, EAF2, CLIC5, CCDC88C, VAMP2, RAC2, SLC6A6, ARHGAP45, STAT5A, VIPR2, ALDOA, FMO5, PI3, STAB1, VWF, AMPD3, NFATC1, PLPPR3, ZNF182, CACNA1S, NCOR2, ZNF433, GLMN, PABPC5, LAPTM5, FAIM, KLF13, NREP, PARVG, PRAM1, NPTX2, EMC2, ZNF326, WNT4, UTP23, RARRES1, WIPF1, ZNF280D, CEP112, CNPPD1, RPSA, DENND3, GATAD2A, IRF2BPL, DAO, ENKUR, HLX, CALR3, LRRN4CL, MYOC, FCER1G, SEL1L, PLD6, PAX2, PGD, SLC16A3, CACNA1G, UNC13D, PABPC1L, IFI27, PIK3R5, LIG1, CD244, ALOX5AP, GKAP1, TGFB1, CDT1, CPSF4L, RPS10, ANKMY1, ABCC4, GCHFR, CPT1B, LYN, KLF11, DOCK2, PIEZO1, TMEM179B, IRS2, S100A16, IGSF6, LAIR1, FGR, PLK4, ZNF33B, TKT, ORMDL3, ZBTB35, GPR85, RTL8C, SLC6A20, RUVBL2, LMNB1, CTDSP2, PAPLN, CD163, ARHGAP30, ETV6, TNS2, PDLIM7, SLC10A5, RNASE4, POC1A, TNFRSF1B, RNASET2, WDFY4, ZFP36, SCUBE1, TLN1, SRSF6, VCAM1, GPR65, BBOF1, SLC9A3, ITPRIP, CHMP3, LTC4S, LRG1, SLC6A17, GAB2, ANXA1, CRIM1, IL17RA, NECTIN4, PRRT1B, MAPK13, ZNF713, ICAM3, INPP5D, HMOX1, ATXN7, CFH, MMD2, LCOR, VKORC1L1, SCNN1A, TAC3, EMP3, MUSTN1, HVCN1, FAM149A, CD44, RGS18, TGM1, PTPRF, NCF4, TSPO, HBA1, CDK6, HEPH, XRCC3, PPP1R18, SH3RF2, CASR, HCLS1, NHSL2, CEP19, LTBP3, COBL, CPNE2, MPO, BRCA2, DRC2, MSH2, TSPEAR, DAPP1, LUC7L3, TMEM79, PCDH7, NPNT, UBD, PTPN7, GPR88, ZNF865, TMPRSS9, MFNG, SLC10A1, DOK2, COTL1, ITGB7, ORAI1, RGS5, ALDH3A1, NIBAN2, CD14, NRIP2, CKMT2, RAB27A, PERP, ZNF692, B4GALNT3, GATA3, LRRIQ4, NEUROD6, MALL, CLSTN2, CCDC126, SLC35A1, SOX18, BTBD2, NBEAL2, MIDN, CHST12, ATN1, GIMAP8, PTN, SLC5A5, RUNX1, KCNC3, ARID3A, SLC38A12, S100A11, VASP, NCAPD2, APOBR, CHIT1, FMOD, FOSL2, RXRA, PRKCD, CDH23, SIRT4, PCSK6, CREBBP, TTBK1, S100A4, CHMP4C, PFN1, TBX15, SLC9A2, TUBB1, MCPH1, ZFPM1, HDDC3, BGN, TMC3, DRC8, PRPSAP2, CFAP418, ZBED5, LCN2, TCF7, CETN3, INPP5E, PEAR1, IL3RA, MOGAT1, NEB, HAPSTR1, UCP2, A4GALT, SRGN, CHAF1A, ZNF385A, GNA15, TMEM42, ARSD, PPP1R3D, FLI1, TDRD9, TTC14, SLC17A8, ZMYM1, KMT2D, HIPK1, ZNF84, ST6GALNAC5, MORN2, HMGCS2, FOXC1, PTPN6, DDR2, AUNIP, SH3BP1, LMNTD1, SLC30A1, RUFY2, H6PD, TIPE2, CLEC5A, RWDD4, ATG4C, FPGT, PPP1R3E, WRN, EGLN3, ECM1, CHP2, SLF1, RFLNB, CORO1A, TENT5C, ACTB, SEMA6A, ORMDL2, GPX1, TRPT1, POLM, TP53, SELP, CCN4
Column: zoad045_suppl_supplementary_table_s3.xlsx-Overlapped-DEGs_by_at_least_two_methods

Genes (12): CLIC5, HGF, SLC26A4, LMX1A, CDH23, SLC17A8, MET, MYO7A, TSPEAR, GSDME, MYH9, CCDC50
Column: zoad045_suppl_supplementary_table_s3.xlsx-Overlapped-heaing_loss_deafness_gene

Genes (401): ITGB7, NECTIN4, ZNF181, CD248, THBS2, RXRA, CDH23, POLM, BPI, SERPINA1, CPT1B, HFE, PUS10, TAC3, ITGB3, SERINC2, CSRNP1, HELQ, CPNE2, PAPLN, SELP, AGO2, CCND3, CALR3, KLF11, PAX2, RGS18, WNT4, ZNF300, ITGB2, RUNX3, AUNIP, LCN2, RGS14, PCGF6, IQSEC1, TMEM79, SPI1, WFDC2, PTGIS, MMP9, CHI3L1, SLC35A1, HLX, RGS19, SRGN, GPNMB, TNS2, SLC26A2, NMRK1, S100A8, DSC2, CFD, ETV6, TCF7L1, GFOD1, PLCB2, RNASE4, CD34, RAB27A, FPGT, CHAF1A, STING1, NOTCH1, MOB3B, LGALS3, LYZ, SERPINB10, SLC6A20, PTN, NBEAL2, PTPN7, GABRA3, ASPA, F13A1, SPP2, KREMEN1, RGS16, DOK1, ARHGAP9, THBD, CCN4, MSANTD4, ARRDC1, TET3, GMIP, FAH, TSPEAR, SLC6A6, CD14, TCF7L2, ALDH3A1, KCTD12, GMPR2, SEMA6A, SLC17A9, CD55, ZNF296, PPID, CXCR4, TBX4, ZNF329, HELZ2, CFAP44, ADCY10, RIN3, CXCL12, SFRP5, TAGLN2, EIF4EBP1, ATXN7, COBL, CASR, GATA3, ZFP36, INPP5D, SUCNR1, LCOR, PTP4A3, ZMYM1, PTGES, CRIM1, KLF4, HTD2, CORO1A, CLEC5A, SH3RF2, TMEM164, MAPK13, ZFHX3, HDAC7, FOSL2, LBR, SOST, PTPN18, CCDC181, KCNQ1, ANKRD22, ORAI1, PDLIM7, SLC12A7, HACD4, LRP10, SLC22A8, TYROBP, ADRA1B, PYCARD, PCDH17, ZBED5, NPM3, ZFP36L2, TKT, RDH16, CCDC89, DOCK8, PRKCD, CDT1, NFIC, NCF4, GPX1, PROM2, GPR88, SLC9A2, GUCY1A2, TCAF2, SLC16A3, GSDME, FUT7, OLFML2A, S100A9, ZMYND12, EPX, DOK2, GFI1, CCDC88C, TRIP13, AKNA, B4GALT1, MICAL1, MYL4, IGF1R, ZNF469, CHST4, FYB1, PGAP1, PLK4, TCEAL5, NPNT, TRUB1, RARRES1, ZFPM1, SLC16A4, ARHGDIB, TTC14, LMCD1, RERE, WRN, FLNC, ABO, MOBP, RNF152, SCUBE1, ZRANB3, FCGR2B, ARHGAP4, BIN2, RUNX1, GPSM3, FLI1, NHSL2, HCK, TDRD9, ABHD2, RWDD4, ZNF502, LUC7L3, DPY19L2, LMX1A, SYNGR2, NEB, ERF, DRC2, FBP1, PARP12, MYO1F, RPS12, IFI30, MYH9, LEO1, SLC29A1, ELMOD2, ITGA2B, ZNF628, HCLS1, GSDMD, HMGCS2, GLIPR2, CCN2, GJA4, CCDC91, MAPKAPK3, TMC6, SEPTIN1, IRS2, ANKDD1A, FZD9, IDUA, EMP3, HIPK1, MGAM, HMOX1, PIK3AP1, S100A12, CHIT1, IGF2, FHL3, SLC10A3, LAPTM5, MYLK4, FBLIM1, HDDC3, FLNA, PLEK, KIF22, HEATR3, KLF3, SOX18, PIK3R5, GMFG, RNASE6, CCDC159, NEUROD6, MCPH1, NOTCH2, ZNF652, NCF1, ZNF583, HVCN1, CFP, IGFBP3, SVIL, DES, PLP2, ITPRIP, ARL13B, SEL1L, B4GALNT3, ALOX5, SLC16A5, SLC7A1, SLC38A12, PPP1R3E, HCFC1, PTGS1, NFATC1, SLC10A1, TNIP1, RREB1, IRX6, AFF1, EMILIN1, RCSD1, MFNG, ENKUR, ARHGAP25, CDHR4, GRK6, CEP290, PIEZO1, TBX15, GPRC5A, ITGAL, VWF, NIPSNAP3A, ACKR5, ARHGAP45, TINAGL1, HHEX, TRA2A, SLC15A3, ZHX3, CLPB, DOCK2, TNS1, ZBED11, VIPR2, GIMAP8, FGR, IGFBP5, ZMIZ1, CCNH, MCM4, ARHGAP30, RAD54L2, SLC5A5, SEMA4A, TOB2, PFKFB4, CD37, ELF4, PRSS16, LTF, TNFRSF1B, CPXM2, TCIRG1, MNT, RAPH1, CETN3, GAB2, PABPC5, ABCA13, CDK6, UBD, DENND3, CITED4, SAMD4A, IFT52, CMTM3, ZNF484, S100A4, MRTFA, CD44, ARPC1B, DOK3, ANXA1, CD244, CEP112, PRLR, BCL2A1, ARAP3, BCL3, ACTN1, ALOX5AP, TGFB1, HPSE, UCP2, PPP1R3D, PLCG2, MORN2, PEAR1, PRRT1B, FOXK1, S100A11, VASP, NCF2, RIPK3, RAC2, FURIN, CCR1, GNA15, POC1A, POLH, SLC26A4, KLHDC7A, FERMT3, LPP, FOXC1, THBS1, LMNB1, SERPINB1, FCER1G
Column: zoad045_suppl_supplementary_table_s3.xlsx-Overlapped-DEGs_by_all_three_methods

Genes (7): LMX1A, SLC26A4, GSDME, MYH9, CDH23, TSPEAR, CLIC5
Column: zoad045_suppl_supplementary_table_s3.xlsx-Overlapped-heaing_loss_deafness_gene_1

Paper: PMC11502156 (part 2 of 4)
